Paper: PMC3695710
Gene lists read by software from the paper's tables and supplementary files (Rummagene). Names were converted to human gene symbols, whatever the organism studied; row order is not kept.

Column: v1.xml-Table_1-Abbr
Genes (15): MRE11, CYP27A1, SYNE1, SETX, ANO10, SIL1, POLG, TTPA, FXN, DES, APTX, COQ8A, SACS, TWNK, CANT1

Column: v1.xml-Table_1-Gene
Genes (23): APTX, CYP27A1, HEXA, SYNE1, PHYH, PEX16, MRE11, POLG, TTPA, PEX7, FXN, COQ8A, SACS, ANO10, ATM, VLDLR, SETX, PEX2, TDP1, SIL1, CA8, ATCAY, PEX10
